Paper: PMC6689251
Gene lists read by software from the paper's tables and supplementary files (Rummagene). Names were converted to human gene symbols, whatever the organism studied; row order is not kept.

Column: NIHMS1531818-supplement-Dataset1.xlsx-Supplementary_data_set_1_-_IFN-Supplementary_Data_Set_1_Expression_level_of_IFNg_genes_across_neurologic_samples
Caption: also over-represented in the inflamed region. Such genes were markedly upregulated (Extended Data 6B; **Supplementary Dataset 1**)
Genes (177): ADAR, APOL6, ARID5B, ARL4A, AUTS2, B2M, BANK1, BATF2, BPGM, BST2, BTG1, C1R, C1S, CASP7, CASP8, CCL2, CCL5, CCL7, CD274, CD38, CD40, CD69, CD74, CD86, CDKN1A, CFB, CFH, CMKLR1, CMPK2, CSF2RB, CXCL10, CXCL11, CXCL9, DDX60, DHX58, EIF2AK2, EIF4E3, EPSTI1, FCGR1A, FPR1, GBP4, GBP6, GCH1, GPR18, GZMA, HERC6, HIF1A, HLA-DMA, HLA-DQA1, HLA-G, ICAM1, IDO1, IFI27, IFI30, IFI35, IFI44, IFI44L, IFIH1, IFIT1, IFIT3, IFITM2, IFITM3, IFNAR2, IL15, IL18BP, IL2RB, IL4R, IL6, IRF1, IRF2, IRF4, IRF7, IRF8, IRF9, ISG15, ISG20, ISOC1, ITGB7, KLRK1, LAP3, LATS2, LCP2, LGALS3BP, LY6E, LYSMD2, MT2A, MTHFD2, MVP, MX1, MX2, MYD88, NAMPT, NCOA3, NFKB1, NFKBIA, NLRC5, NMI, NOD1, NUP93, OAS2, OAS3, OASL, OGFR, P2RY14, PARP12, PARP14, PDE4B, PELI1, PFKP, PIM1, PLA2G4A, PLSCR1, PML, PNP, PNPT1, PSMA2, PSMA3, PSMB10, PSMB2, PSMB8, PSMB9, PSME1, PTGS2, PTPN1, PTPN2, PTPN6, RAPGEF6, RIGI, RIPK1, RIPK2, RNF213, RNF31, RSAD2, RTP4, SAMD9L, SAMHD1, SECTM1, SELP, SERPING1, SLAMF7, SLC25A28, SOCS1, SOCS3, SOD2, SPPL2A, SRI, SSPN, ST8SIA4, STAT1, STAT2, STAT3, STAT4, TAP1, TAPBP, TDRD7, TMT1B, TNFAIP2, TNFAIP3, TNFAIP6, TNFSF10, TOR1B, TRAFD1, TRIM14, TRIM21, TRIM26, TXNIP, UBE2L6, UPP1, USP18, VAMP5, VAMP8, VCAM1, WARS1, XAF1, XCL1, ZBP1, ZNFX1
